Paper: PMC10801008
Gene lists read by software from the paper's tables and supplementary files (Rummagene). Names were converted to human gene symbols, whatever the organism studied; row order is not kept.

Column: Table_1.PDF-0-CCL20
Genes (30): IL15, CXCL12, CXCL10, IL2, CXCL3, IL1A, CXCL16, CXCL2, CCL5, IL6, CCL3, CSF2, CXCL8, IL18, IL13, TNF, CSF1, CXCR2, CCL24, CCL4, SPP1, IL32, CCL26, CCL7, IL7, IL1B, IL10, CCL8, CCL3L1, CXCL1
